Paper: PMC12330277
Gene lists read by software from the paper's tables and supplementary files (Rummagene). Names were converted to human gene symbols, whatever the organism studied; row order is not kept.

Column: IEPI_17_2535966.nxml-Table_2-Relation_to_Island
Genes (9): BAIAP2, GSTO2, LTBP1, MGMT, NCOR2, ORAI1, PTEN, RBM19, ZNF143

Column: IEPI_17_2535966.nxml-Table_2-Gene_name
Genes (10): ALOX5, DLG2, FOXP1, KLRD1, MEIS1, S100A5, TNXB, TRAPPC9, TTC3, ZSWIM7
